Source: Rummagene, which extracts columns of genes from supplementary tables. Genes are given as human symbols even where the study used another organism, and not in the table's order.

Genes (147): ACTB ACTBL2 ACTG1 ALB ANXA2 APOBEC3C ARF4 ARF5 ARL1 ARL6IP1 ARL8B ASF1A ASF1B ATP5PD BAX BID C8orf82 CAV1 CAV2 CBFB CBX3 CD59 CD81 CD9 CDC42 CFL1 CIAO2A CMTM6 COPS8 CSRP1 CYB5B DENND1A DIABLO DUSP3 EBP EEF1A1 EIF4A1 EIF4A2 FTH1 FTL FUNDC2 H2AC11 H2AC20 H2AC7 H2AJ H2BC1 H2BC11 H2BC12 H2BC12L H2BC13 H2BC14 H2BC15 H2BC18 H2BC21 H2BC26 H2BC3 H2BC5 H2BC9 H3-3A H3-3B H3-4 H3-5 H3-7 HLA-DRB1 HRAS HRNR IGLON5 IMP3 ITGAE MLNR MPV17L2 MRPL11 MRPL12 MRPL18 MRPL47 MRPL48 MRPS25 MT-CO2 MYL12A MYL12B NDUFB8 NDUFS7 NHP2 NPM3 NRAS PGRMC2 PLEKHA8 PMVK POTEM PPIB PRSS1 PTGES3 PTTG1IP RAB13 RAC1 RAP1B RBM8A RHOA RNF185 RPL11 RPL17 RPL18 RPL18A RPL21 RPL23A RPL24 RPL29 RPS27A RPS5 RPS7 RPS9 SCAMP4 SELENOS SLC25A5 SMR3B SNRPC SPCS2 SPCS3 SPDL1 SPTBN2 SRI SRSF10 SRSF3 SURF4 TAGLN2 THEM6 TIMM23 TIMM23B TIMP3 TMCO1 TMED2 TMEM109 TMEM11 TMEM126A TUBA1A TUBA1B TUBA1C TUBA3E UBA52 UBB UBC UBE2H UBE2M UFC1 VMA12 WDR81 ZYG11B
Column: NIHMS493446-supplement-2.xlsx-3to1-CCDC99
Caption: analysis of selected bands showing higher intensities with Gamitrinib treatment identified 96 mitochondrial proteins (**Supplementary Data 1**)

Genes (21): ATP5PD BAX BID CYB5B DIABLO FTH1 FUNDC2 MRPL11 MRPL12 MRPL18 MRPL47 MRPL48 MRPS25 MT-CO2 NDUFB8 NDUFS7 RHOA SLC25A5 TIMM23 TMEM11 TMEM126A
Column: NIHMS493446-supplement-2.xlsx-3to1-No; NIHMS493446-supplement-2.xlsx-3to1genename-UniRefGene; NIHMS493446-supplement-2.xlsx-3to1genename-MitoGene
Caption: analysis of selected bands showing higher intensities with Gamitrinib treatment identified 96 mitochondrial proteins (**Supplementary Data 1**)

Genes (222): ABHD10 ACTB ACTBL2 ACTG1 AK2 AK3 ALB ALDH2 ANGPT2 ANXA2 ARHGDIA ATP6AP2 BCAP31 BCAS2 BCL2L1 BPHL C1QTNF3 CACYBP CAPNS1 CCDC134 CCDC25 CD151 CD63 CHCHD3 CLN6 CLPP COMT COQ10B COX18 CTHRC1 DCXR DPM1 ECHS1 EEF1A1 EEF2 EIF4A1 EIF4A2 EIF4E EIF4H EIF6 EMC10 EMG1 ERP29 ETFB ETHE1 EXOSC4 EXOSC5 EZR FAHD1 GAMT GAPDH GAR1 GAST GOSR1 GPT2 H1-10 H2AC1 H2AC11 H2AC20 H2AC21 H2AC25 H2AC6 H2AC7 H2AJ H2AX H2AZ1 H2AZ2 H2BC1 H2BC11 H2BC12 H2BC12L H2BC13 H2BC14 H2BC15 H2BC18 H2BC21 H2BC26 H2BC3 H2BC5 H2BC9 HDHD3 HLA-DPB1 HLA-DRB1 HMGB1 HMGB2 HPRT1 HSPB1 IAH1 ITGA3 ITGA6 KCTD5 KIF27 LIPC LMNA LNPK LYPLAL1 MACROD1 MAP3K10 MFF MOB4 MRM2 MRPL10 MRPL16 MRPL24 MRPL9 MRPS34 MRPS7 MSN MTHFS MTX2 NANP NDUFS3 NES NEURL4 NIPSNAP1 NIPSNAP2 NNMT NQO1 NSMCE1 NUDT8 OSTF1 OVCA2 PABPN1 PAFAH1B3 PDCD10 PEX11B PGAM1 PGLS PGRMC2 PHB1 PHF2 PIP4P2 PPP1R3A PRDX4 PRDX6 PRNP PRSS1 PRSS2 PRSS3 PRTFDC1 PSMA3 PSMA5 PSMA6 PSMA7 PSMB5 PSPH PXDC1 PYM1 RAB27A RAB27B RAB34 RABL3 RANBP1 RCAN1 RDX RIT1 RND3 RPL10A RPL13 RPL14 RPL19 RPL24 RPL7 RPL7L1 RPS10 RPS27A RPS4X RPS7 RPS8 RTRAF SCO2 SDHB SERPINB9 SLC25A10 SLC25A4 SLC25A5 SLC25A6 SMAD2 SMAD3 SMAD9 SMC3 SNAP23 SNRPB SNRPB2 SNRPN SPC25 SPR SRSF3 SRSF9 STOM SYNRG SYPL1 TECR TIGAR TIMP1 TK1 TMED4 TMED7 TMED7-TICAM2 TMED9 TMEM38B TMUB1 TPI1 TUBA1A TUBA1B TUBA1C UBA52 UBB UBC UBE2S UCHL3 USP4 VIM VTI1A VTI1B YEATS4 YRDC YWHAB YWHAG YWHAH YWHAQ YWHAZ
Column: NIHMS493446-supplement-2.xlsx-7to5-UniRefGene
Caption: analysis of selected bands showing higher intensities with Gamitrinib treatment identified 96 mitochondrial proteins (**Supplementary Data 1**)

Genes (38): ABHD10 AK2 AK3 ALDH2 BPHL CHCHD3 CLPP COMT COQ10B COX18 ECHS1 ETFB ETHE1 FAHD1 GPT2 MRM2 MRPL10 MRPL16 MRPL24 MRPL9 MRPS34 MRPS7 MTHFS MTX2 NDUFS3 NIPSNAP1 NIPSNAP2 NUDT8 PEX11B PHB1 PRDX6 RPL10A SDHB SLC25A10 SLC25A4 SLC25A5 SLC25A6 SPR
Column: NIHMS493446-supplement-2.xlsx-7to5-MitoGene; NIHMS493446-supplement-2.xlsx-7to5genename-MitoGene
Caption: analysis of selected bands showing higher intensities with Gamitrinib treatment identified 96 mitochondrial proteins (**Supplementary Data 1**)

Genes (183): ACTB ACTG1 ALB ALDH2 ANXA2 ARHGDIA ATG101 ATP5PB BAG2 BCAP29 BCAP31 CACYBP CD151 CD74 CHCHD3 CLN6 CRIP2 CSNK2B CYBRD1 DNAJB6 DTD1 EEF1A1 EEF2 EIF6 EPG5 FGF2 GAPDH GINS3 GOSR2 GSTK1 GSTM2 GSTM3 GSTM5 GUK1 H2AC1 H2AC11 H2AC20 H2AC21 H2AC25 H2AC6 H2AC7 H2AJ H2AX H2AZ1 H2AZ2 H2BC1 H2BC11 H2BC12 H2BC12L H2BC13 H2BC14 H2BC15 H2BC18 H2BC21 H2BC26 H2BC3 H2BC5 H2BC9 HBA1 HLA-DPB1 HLA-DRB1 HLA-DRB4 HMGB1 HMGB2 HMGB3 HPRT1 HRNR HSD17B10 HSPA1A HSPB1 ITGAV KCTD18 LRRC57 LSM12 LUZP1 MAP1A MAP1B METTL5 MOB1A MOB1B MOB3A MRM2 MRPL16 MRPL9 MRPS15 MRPS7 MSH6 MTX2 MTX3 NDUFS3 NDUFS8 NDUFV2 NES NFU1 NQO1 NTMT1 NUDT21 PAFAH1B3 PCMT1 PCYT1A PDAP1 PDZD4 PDZRN3 PEX11B PGRMC1 POLR2E PPP1R3A PRDX1 PRDX2 PRDX6 PRNP PRSS1 PSMA2 PSMA6 PSMB1 PSMB4 PSMB6 RAB11A RAB11B RAB14 RAB21 RAB27A RAB27B RAB28 RAB5B RAB5C RALA RALB RAN RCAN1 REL RND3 RPL10 RPL10A RPL10L RPL13 RPL14 RPL18 RPL19 RPL24 RPL29 RPS27A RPS8 RTN3 SEC22B SIGMAR1 SNAP23 SNAP25 SNRPB SNRPB2 SNRPN SPC24 SRSF3 SRSF9 STX8 SYNGR2 SYPL1 TENM1 TIMP1 TK1 TK2 TMED4 TMED7 TMED7-TICAM2 TMED9 TMEM38B TMEM41B TPI1 TSN TUBA1A TUBA1B TUBA1C TUBB TUBB2A TUBB2B TUBB3 UBA52 UBB UBC UCHL3 VIM WBP11 YIF1A
Column: NIHMS493446-supplement-2.xlsx-8to6-UniRefGene
Caption: analysis of selected bands showing higher intensities with Gamitrinib treatment identified 96 mitochondrial proteins (**Supplementary Data 1**)

Genes (23): ALDH2 ATP5PB CHCHD3 GSTK1 HSD17B10 MRM2 MRPL16 MRPL9 MRPS15 MRPS7 MTX2 NDUFS3 NDUFS8 NDUFV2 NFU1 PEX11B PRDX1 PRDX2 PRDX6 RAB11A RAB11B RPL10A TK2
Column: NIHMS493446-supplement-2.xlsx-8to6-MitoGene; NIHMS493446-supplement-2.xlsx-8to6genename-UniRefGene; NIHMS493446-supplement-2.xlsx-8to6genename-MitoGene
Caption: analysis of selected bands showing higher intensities with Gamitrinib treatment identified 96 mitochondrial proteins (**Supplementary Data 1**)

Genes (326): AAGAB AAK1 ABI2 ACAT2 ACOT7 ACTA1 ACTA2 ACTB ACTBL2 ACTC1 ACTG1 ACTG2 ACTR2 AGPAT1 AHSA1 AKAP9 ALB ALDOA ANXA2 APTX ARFIP1 ARMCX3 ATG3 ATP1B1 ATP1B3 ATP23 ATP2B1 ATP2B2 ATP2B3 ATP5F1B ATP6V1C1 AUP1 AURKB B3GAT3 BABAM1 BABAM2 BCS1L BPNT1 BSG BUB3 CAND1 CAP1 CAPG CCDC40 CCDC51 CCN1 CDC42BPA CDK9 CERS2 CHID1 CIAO1 CIAPIN1 CNN3 COPS3 COPS4 CSNK2A1 DAP3 DCAF7 DDB2 DDRGK1 DHCR7 DIP2B DNAJA3 DNAJB1 DNAJB11 DNAJB12 DNAJB14 DNAJB2 DNAJB4 DNAJB5 DNAJB6 DRG1 DRG2 DSG1 EBNA1BP2 ECI2 EEF1A1 EEF1G EEF2 EIF2B2 EIF3H EIF3M EIF4A1 EIF4A2 ELL ERAL1 ERLIN1 ERLIN2 EXOG EZR FAM50A FBXO22 FDPS FECH FLG2 FTSJ1 FURIN GAPDH GCAT GET3 GIPC1 GLRX3 GMPPB GNA11 GNA13 GNA14 GNAI1 GNAI2 GNAI3 GNAQ GNAS GOT2 GPN1 GRK4 GSN GTPBP10 H1-2 H1-3 H1-4 H1-5 H2BC11 H2BC12 H2BC12L H2BC13 H2BC14 H2BC15 H2BC18 H2BC21 H2BC26 H2BC3 H2BC5 H2BC9 HBA1 HDHD5 HLA-A HLA-B HLA-C HM13 HMCES HNRNPA1 HNRNPA1L2 HNRNPA2B1 HNRNPA3 HNRNPAB HNRNPC HNRNPD HNRNPH1 HNRNPH2 HPF1 HS3ST4 HSP90AA1 HSP90AB1 HSPA2 HSPA5 HSPA6 HSPA8 HSPBP1 IDH3A IDH3B IDH3G IGFBP1 IKBIP INPP1 ITIH4 ITPK1 IVD JUN KCNAB1 KPNA2 KPNB1 L3HYPDH LCMT1 LPGAT1 LRATD2 LUC7L2 M6PR MACROH2A1 MAGEA1 MAP2K3 MAPK1 MAPK14 MBNL1 MBOAT7 MCAT MCL1 METAP1 METTL15 METTL2A METTL2B MGAT5B MICU2 MRPL38 MRPS22 MRPS27 MRPS35 MRPS5 MRPS9 MSN MTCH1 MTERF4 MTFR1L MYG1 MYH9 NAA16 NANS NDUFA10 NEK11 NES NIF3L1 NME7 NPL NPM1 NSUN4 NUDT19 OXA1L PAAF1 PBK PCBP1 PCID2 PCYT1A PDCL PDHA1 PDHA2 PGK1 PHLDA1 PIGK PKM POFUT1 POLR1C PON2 POTEE PPID PRDX1 PRDX4 PRKACA PRKACB PROCR PRR11 PSMC6 PSMD13 PSMD6 PTBP1 PTDSS1 PTGR3 PTPA PTPRD PTX3 PURA PURB PUS1 QKI QPCTL RAD51C RAE1 RBM4 RBMX RBMXL1 RBMXL2 RBMXL3 RCL1 RCN1 RDX RFC2 RFC3 RNF2 RNH1 RPS27A RPSA RRM2B SAE1 SEC61A1 SERPINB6 SERPINE2 SERPINH1 SH3GLB1 SLC16A3 SLC7A5 SPARC SQSTM1 SSH2 STOML2 STRAP STX18 STX5 SUGT1 TAOK2 TARDBP TBCC TEX264 TFB1M TFB2M THOC3 TIAL1 TKT TMEM106B TMEM43 TMOD3 TMX4 TOMM40 TP53BP1 TRA2B TRABD TRMT10C TUBA1A TUBA1B TUBA1C TUBB TUBB3 TUBB4B TUFM TWF2 UBA52 UBB UBC UBE2Z UBFD1 UBLCP1 UBXN1 UCP2 UROD USF2 VIM VMP1 VTN ZFPL1 ZMPSTE24
Column: NIHMS493446-supplement-2.xlsx-4to2-UniRefGene
Caption: analysis of selected bands showing higher intensities with Gamitrinib treatment identified 96 mitochondrial proteins (**Supplementary Data 1**)

Genes (42): ACAT2 ATP5F1B BCS1L CCDC51 DAP3 DNAJA3 DRG2 ECI2 FDPS FECH GCAT GMPPB GOT2 HDHD5 IDH3A IDH3B IDH3G IVD MCAT MICU2 MRPL38 MRPS22 MRPS27 MRPS35 MRPS5 MRPS9 MTCH1 NDUFA10 NIF3L1 NUDT19 OXA1L PDHA1 PDHA2 PRDX1 PTGR3 STOML2 TFB1M TFB2M TOMM40 TRMT10C TUFM UCP2
Column: NIHMS493446-supplement-2.xlsx-4to2-MitoGene; NIHMS493446-supplement-2.xlsx-4to2genename-MitoGene
Caption: analysis of selected bands showing higher intensities with Gamitrinib treatment identified 96 mitochondrial proteins (**Supplementary Data 1**)

Genes (308): AASDHPPT ABT1 ACBD6 ACOT8 ACTB ACTG1 ADD3 AGPAT1 AGPAT5 AIDA AIMP1 AIMP2 AIP AKR1B1 AKR1C1 AKR1C3 AKR7A2 ALB ALG5 ANKRD24 ANXA1 ANXA2 ANXA7 APEX1 APOBEC3B APOL2 ARMC3 ARPC1B ATAD1 ATP1B3 ATP6AP2 ATP6V0D1 AURKB B3GALT6 BSG C11orf68 C1orf174 CAMLG CAPZA1 CAPZA2 CAPZB CASP7 CBR3 CCDC137 CCN2 CCNH CCNY CD151 CD63 CDC6 CDK6 CHORDC1 CLNS1A CNN2 CNPY3 COPS5 COPS6 CRYZ CSNK1A1 CTU1 CYB5R3 DCPS DHX9 DNAJB2 DPP8 DSP DTWD2 DUSP12 EDIL3 EEF1A1 EEF1D EEF1G EEF2 EIF2S1 EIF3I EIF4A1 EIF4A2 ELAVL2 EXOSC7 EZR F2 FBL GAPDH GDF15 GEM GGH GNB1 GNB1L GNB2 GPC6 GPN3 GULP1 H1-2 H1-3 H1-4 H1-5 H2AC1 H2AC11 H2AC20 H2AC21 H2AC25 H2AC6 H2AC7 H2AJ H2AX H2AZ1 H2AZ2 H2BC1 H2BC11 H2BC12 H2BC12L H2BC13 H2BC14 H2BC15 H2BC18 H2BC21 H2BC26 H2BC3 H2BC5 H2BC9 H3-3A H3-3B H3-4 H3-5 H3-7 HADH HBA1 HLA-DRA HMOX2 HNRNPA0 HNRNPA1 HNRNPA2B1 HNRNPA3 HNRNPC HNRNPDL HNRNPH3 HRNR HSD17B1 HSD17B4 HSDL1 HSP90AA1 HSP90AB1 HSPA1A IBA57 IGHMBP2 IMP4 KCTD12 KDSR LASP1 LCLAT1 LDAH LDHA LDHB LDLRAP1 LGR5 LIMS1 LIMS2 LMAN2 LRRC59 MAP1A MAP1B MAP2K6 MAPRE2 MDH1 MDH2 MFF MGME1 MPST MRPL3 MRPL39 MRPL4 MRPL44 MSN MSX1 MTCH1 MTG1 MTHFD2 MVB12B MYD88 NACA NAGK NDUFA9 NES NEURL4 NGDN NIFK NOP16 NPEPL1 NPM1 NSMCE3 NT5C3A NUBP1 OCIAD1 OSGEP OTUB1 OTUD6B PCBP2 PDHB PDLIM1 PDLIM4 PEX16 PHB2 PIH1D1 PKM POLDIP2 POLR1A POLR2C POLR3F PPA1 PPP1CA PPP1CB PPP1CC PPP2CA PPP2CB PPP6C PQBP1 PROCR PSMD14 PTGR1 PURB PYCR2 RABGGTB RALY RDH14 RDX RFC5 RHBDD2 RPF2 RPL11 RPL5 RPL6 RPLP0 RPRD1B RPS27A RPS3 RPUSD3 RTF2 SCAMP2 SCAMP3 SEC13 SEC61A1 SEH1L SF3B6 SFXN3 SGCD SH3BP2 SLC25A32 SLC25A40 SLC30A7 SLC38A10 SLC6A6 SLC7A5 SPRY2 SQSTM1 SRR SRSF10 SRSF3 SSR1 STARD10 STARD7 STOML2 STON2 STUB1 STX12 STX16 STX3 STX4 STX7 SUCLG1 SUGT1 SUMF2 SYNCRIP SYPL1 TAMM41 TEFM THOC6 TIMM50 TMEM115 TMEM165 TOMM34 TOR1A TOR1B TPM1 TRA2A TRADD TRAM2 TSEN34 TUBA1B TUBB TUBB4B TWF1 TXNL1 TYMS U2AF1 UBA52 UBB UBC UBE2C UCHL5 VDAC2 VIM WDR5 YIPF3 ZBTB11 ZC3HAV1L ZNF229 ZNF346 ZNF638
Column: NIHMS493446-supplement-2.xlsx-5to3-UniRefGene
Caption: analysis of selected bands showing higher intensities with Gamitrinib treatment identified 96 mitochondrial proteins (**Supplementary Data 1**)

Genes (36): AGPAT5 AKR7A2 ATAD1 HADH HSD17B4 HSDL1 IBA57 LDHA LDHB MDH1 MDH2 MGME1 MPST MRPL3 MRPL39 MRPL4 MRPL44 MTCH1 MTG1 MTHFD2 NDUFA9 NT5C3A OCIAD1 PDHB PHB2 POLDIP2 RDH14 SFXN3 SLC25A32 SLC25A40 STOML2 SUCLG1 TAMM41 TIMM50 TOMM34 VDAC2
Column: NIHMS493446-supplement-2.xlsx-5to3-MitoGene
Caption: analysis of selected bands showing higher intensities with Gamitrinib treatment identified 96 mitochondrial proteins (**Supplementary Data 1**)

Genes (245): ACTB ACTG1 AIMP2 ALB ALYREF ANXA2 ANXA5 APOOL ARHGDIA ARPC2 ATP1B3 ATP5F1C ATP6V1D ATP6V1E1 ATPAF1 C11orf68 C1QBP C4A C4B CAPZB CCDC124 CCDC127 CD63 CD74 CDK2 CDK4 CDK5 CHMP2A CHTOP CLIC1 CLIP1 CLTA CNOT7 COPE COPS7A CTF1 CYB5R1 CYC1 CYRIB DECR1 DEGS1 DERA DHRS3 DHRS7B DLST DNAJC9 ECH1 EEF1A1 EEF1B2 EFHD2 EIF2B1 EIF4A1 EIF4A2 EIF4E2 ELAVL1 EMC2 EMC3 EMD ETFA EXOC7 EXOSC2 EXOSC3 EXOSC6 EZR FHL2 FLCN FRG1 GAPDH GEMIN8 GNPDA1 GPN2 H1-0 H1-2 H1-5 H2AC1 H2AC11 H2AC20 H2AC21 H2AC25 H2AC6 H2AC7 H2AJ H2AX H2AZ1 H2AZ2 HADH HAUS1 HBA1 HLA-DPA1 HLA-DQA1 HLA-DQA2 HLA-DRA HLA-DRB1 HLA-DRB4 HMOX1 HNRNPA2B1 HRNR HSD17B11 HSD17B12 HSP90AA1 HSPA1A HSPA5 HSPA8 HSPB1 HSPD1 IGFBP7 ISOC1 ITGA3 LIMS1 LIN54 LRRC41 LRRC59 MAGT1 MAP1B MAPRE1 MAPRE3 MBD2 MCU MEF2C METTL1 MLEC MLF2 MRPL15 MRPL19 MRPL45 MRPS18B MRPS2 MRTO4 MSN MTCH2 MVB12A NAA10 NAPA NECAP2 NEK7 NES NQO1 NSA2 OAS3 PBDC1 PCNA PDIA6 PDXP PGAM5 PHB2 PIP4P1 PITPNA PITPNB PLEC PNO1 PPCS PRKAB2 PRNP PRSS1 PRSS2 PRSS3 PSMA1 PSMD14 PSME3 PSMF1 PSMG1 PTGES2 PTTG1IP PYCR1 RAB17 RACK1 RDH11 RDX RNASEH1 RNASEH2A RPA2 RPL14 RPL24 RPL7 RPL7A RPL8 RPS2 RPS27A RPS3 RPS3A RPS6 RRAGA S100A7 SARNP SCAMP3 SDCBP SFXN1 SKIC8 SLC25A1 SLC25A11 SLC25A20 SLC25A22 SLC25A3 SLC25A5 SNAP29 SNRPA SPG21 SQSTM1 SRM SRSF1 SRSF3 SRSF7 STEAP4 STOM STX10 SUMF2 SYPL1 TBCB TESK2 THBS1 TIPRL TMED1 TMOD2 TMX1 TMX2 TOLLIP TP53RK TPM3 TSFM TSNAX TSPOAP1 TSSK2 TST TUBA1B TUBB UBA52 UBB UBC UCK1 UCK2 UNC119 UNC119B UNG UPP1 UTP11 VAPA VDAC1 VDAC2 VDAC3 VIM VTN WDR81 WDR82 YWHAE ZNF638
Column: NIHMS493446-supplement-2.xlsx-6to4-UniRefGene
Caption: analysis of selected bands showing higher intensities with Gamitrinib treatment identified 96 mitochondrial proteins (**Supplementary Data 1**)

Genes (36): ATP5F1C ATPAF1 C1QBP CYB5R1 CYC1 DECR1 DLST ECH1 EMC2 ETFA HADH HSPD1 MCU MRPL15 MRPL19 MRPL45 MRPS18B MRPS2 MTCH2 PHB2 PTGES2 PYCR1 RNASEH1 SFXN1 SLC25A1 SLC25A11 SLC25A20 SLC25A22 SLC25A3 SLC25A5 TSFM TST UNG VDAC1 VDAC2 VDAC3
Column: NIHMS493446-supplement-2.xlsx-6to4-MitoGene; NIHMS493446-supplement-2.xlsx-6to4genename-MitoGene
Caption: analysis of selected bands showing higher intensities with Gamitrinib treatment identified 96 mitochondrial proteins (**Supplementary Data 1**)

Genes (39): ABHD10 AK2 AK3 ALDH2 BPHL CHCHD3 CLPP COMT COQ10B COX18 ECHS1 ETFB ETHE1 FAHD1 GPT2 MRM2 MRPL10 MRPL16 MRPL24 MRPL9 MRPS34 MRPS7 MTHFS MTX2 NDUFS3 NIPSNAP1 NIPSNAP2 NUDT8 PEX11B PHB1 PRDX6 RPL10A SDHB SLC25A10 SLC25A4 SLC25A5 SLC25A6 SPR YRDC
Column: NIHMS493446-supplement-2.xlsx-7to5genename-UniRefGene
Caption: analysis of selected bands showing higher intensities with Gamitrinib treatment identified 96 mitochondrial proteins (**Supplementary Data 1**)

Genes (43): ACAT2 ATP5F1B BCS1L CCDC51 DAP3 DNAJA3 DRG2 ECI2 ERAL1 FDPS FECH GCAT GMPPB GOT2 HDHD5 IDH3A IDH3B IDH3G IVD MCAT MICU2 MRPL38 MRPS22 MRPS27 MRPS35 MRPS5 MRPS9 MTCH1 NDUFA10 NIF3L1 NUDT19 OXA1L PDHA1 PDHA2 PRDX1 PTGR3 STOML2 TFB1M TFB2M TOMM40 TRMT10C TUFM UCP2
Column: NIHMS493446-supplement-2.xlsx-4to2genename-UniRefGene
Caption: analysis of selected bands showing higher intensities with Gamitrinib treatment identified 96 mitochondrial proteins (**Supplementary Data 1**)

Genes (30): HADH HSD17B4 IBA57 LDHA LDHB MDH2 MGME1 MPST MRPL3 MRPL39 MRPL4 MRPL44 MTCH1 MTG1 MTHFD2 NDUFA9 OCIAD1 PDHB PHB2 POLDIP2 RDH14 SFXN3 SLC25A32 SLC25A40 STOML2 SUCLG1 TAMM41 TIMM50 TOMM34 VDAC2
Column: NIHMS493446-supplement-2.xlsx-5to3genename-UniRefGene; NIHMS493446-supplement-2.xlsx-5to3genename-MitoGene
Caption: analysis of selected bands showing higher intensities with Gamitrinib treatment identified 96 mitochondrial proteins (**Supplementary Data 1**)

Genes (37): ATP5F1C ATPAF1 C1QBP CYB5R1 CYC1 DECR1 DLST ECH1 EMC2 ETFA HADH HSPD1 MCU MRPL15 MRPL19 MRPL45 MRPS18B MRPS2 MTCH2 PGAM5 PHB2 PTGES2 PYCR1 RNASEH1 SFXN1 SLC25A1 SLC25A11 SLC25A20 SLC25A22 SLC25A3 SLC25A5 TSFM TST UNG VDAC1 VDAC2 VDAC3
Column: NIHMS493446-supplement-2.xlsx-6to4genename-UniRefGene
Caption: analysis of selected bands showing higher intensities with Gamitrinib treatment identified 96 mitochondrial proteins (**Supplementary Data 1**)

Genes (27): AK2 AK3 CHCHD3 CLPP COMT ECHS1 ETFB ETHE1 MRPL10 MRPL16 MRPL24 MRPL9 MRPS34 MRPS7 NDUFS3 NIPSNAP1 NIPSNAP2 PHB1 PRDX6 RPL10A SDHB SLC25A10 SLC25A4 SLC25A5 SLC25A6 SPR YRDC
Column: NIHMS493446-supplement-2.xlsx-7to5genenameNoDup-UniRefGene
Caption: analysis of selected bands showing higher intensities with Gamitrinib treatment identified 96 mitochondrial proteins (**Supplementary Data 1**)

Genes (26): AK2 AK3 CHCHD3 CLPP COMT ECHS1 ETFB ETHE1 MRPL10 MRPL16 MRPL24 MRPL9 MRPS34 MRPS7 NDUFS3 NIPSNAP1 NIPSNAP2 PHB1 PRDX6 RPL10A SDHB SLC25A10 SLC25A4 SLC25A5 SLC25A6 SPR
Column: NIHMS493446-supplement-2.xlsx-7to5genenameNoDup-MitoGene
Caption: analysis of selected bands showing higher intensities with Gamitrinib treatment identified 96 mitochondrial proteins (**Supplementary Data 1**)

Genes (10): CHCHD3 HSD17B10 MRM2 MRPL16 MRPL9 MRPS7 MTX2 PEX11B PRDX6 RPL10A
Column: NIHMS493446-supplement-2.xlsx-8to6genenameNoDup-UniRefGene; NIHMS493446-supplement-2.xlsx-8to6genenameNoDup-MitoGene
Caption: analysis of selected bands showing higher intensities with Gamitrinib treatment identified 96 mitochondrial proteins (**Supplementary Data 1**)

Genes (21): ACAT2 CCDC51 DAP3 DNAJA3 ERAL1 HDHD5 IDH3B IDH3G MCAT MRPL38 MRPS22 MRPS27 MRPS35 MRPS5 MRPS9 NDUFA10 STOML2 TFB1M TFB2M TOMM40 TRMT10C
Column: NIHMS493446-supplement-2.xlsx-4to2genenameNoDup-UniRefGene
Caption: analysis of selected bands showing higher intensities with Gamitrinib treatment identified 96 mitochondrial proteins (**Supplementary Data 1**)

Genes (20): ACAT2 CCDC51 DAP3 DNAJA3 HDHD5 IDH3B IDH3G MCAT MRPL38 MRPS22 MRPS27 MRPS35 MRPS5 MRPS9 NDUFA10 STOML2 TFB1M TFB2M TOMM40 TRMT10C
Column: NIHMS493446-supplement-2.xlsx-4to2genenameNoDup-MitoGene
Caption: analysis of selected bands showing higher intensities with Gamitrinib treatment identified 96 mitochondrial proteins (**Supplementary Data 1**)

Genes (20): HSD17B4 LDHA LDHB MDH1 MDH2 MRPL3 MRPL39 MRPL4 MRPL44 MTG1 MTHFD2 NDUFA9 OCIAD1 PDHB POLDIP2 RDH14 SFXN3 SLC25A40 SUCLG1 VDAC2
Column: NIHMS493446-supplement-2.xlsx-5to3genenameNoDup-UniRefGene; NIHMS493446-supplement-2.xlsx-5to3genenameNoDup-MitoGene
Caption: analysis of selected bands showing higher intensities with Gamitrinib treatment identified 96 mitochondrial proteins (**Supplementary Data 1**)

Genes (21): ATP5F1C C1QBP CYB5R1 DECR1 ECH1 ETFA MRPL15 MRPL19 MRPL45 MRPS18B MRPS2 MTCH2 PGAM5 PHB2 PYCR1 SFXN1 SLC25A22 SLC25A3 TSFM VDAC1 VDAC2
Column: NIHMS493446-supplement-2.xlsx-6to4genenameNoDup-UniRefGene
Caption: analysis of selected bands showing higher intensities with Gamitrinib treatment identified 96 mitochondrial proteins (**Supplementary Data 1**)

Genes (20): ATP5F1C C1QBP CYB5R1 DECR1 ECH1 ETFA MRPL15 MRPL19 MRPL45 MRPS18B MRPS2 MTCH2 PHB2 PYCR1 SFXN1 SLC25A22 SLC25A3 TSFM VDAC1 VDAC2
Column: NIHMS493446-supplement-2.xlsx-6to4genenameNoDup-MitoGene
Caption: analysis of selected bands showing higher intensities with Gamitrinib treatment identified 96 mitochondrial proteins (**Supplementary Data 1**)

Genes (96): ACAT2 AK2 AK3 ATP5F1C BAX C1QBP CCDC51 CHCHD3 CLPP COMT CYB5R1 DAP3 DECR1 DNAJA3 ECH1 ECHS1 ERAL1 ETFA ETFB ETHE1 HDHD5 HSD17B10 HSD17B4 IDH3B IDH3G LDHA LDHB MCAT MDH1 MDH2 MRM2 MRPL10 MRPL11 MRPL15 MRPL16 MRPL18 MRPL19 MRPL24 MRPL3 MRPL38 MRPL39 MRPL4 MRPL44 MRPL45 MRPL48 MRPL9 MRPS18B MRPS2 MRPS22 MRPS27 MRPS34 MRPS35 MRPS5 MRPS7 MRPS9 MTCH2 MTG1 MTHFD2 MTX2 NDUFA10 NDUFA9 NDUFS3 NIPSNAP1 NIPSNAP2 OCIAD1 PDHB PEX11B PGAM5 PHB1 PHB2 POLDIP2 PRDX6 PYCR1 RDH14 RPL10A SDHB SFXN1 SFXN3 SLC25A10 SLC25A22 SLC25A3 SLC25A4 SLC25A40 SLC25A5 SLC25A6 SPR STOML2 SUCLG1 TFB1M TFB2M TOMM40 TRMT10C TSFM VDAC1 VDAC2 YRDC
Column: NIHMS493446-supplement-2.xlsx-Composite-Unnamed_3
Caption: analysis of selected bands showing higher intensities with Gamitrinib treatment identified 96 mitochondrial proteins (**Supplementary Data 1**)

Genes (93): ACAT2 AK2 AK3 ATP5F1C BAX C1QBP CCDC51 CHCHD3 CLPP COMT CYB5R1 DAP3 DECR1 DNAJA3 ECH1 ECHS1 ETFA ETFB ETHE1 HDHD5 HSD17B10 HSD17B4 IDH3B IDH3G LDHA LDHB MCAT MDH1 MDH2 MRM2 MRPL10 MRPL11 MRPL15 MRPL16 MRPL18 MRPL19 MRPL24 MRPL3 MRPL38 MRPL39 MRPL4 MRPL44 MRPL45 MRPL48 MRPL9 MRPS18B MRPS2 MRPS22 MRPS27 MRPS34 MRPS35 MRPS5 MRPS7 MRPS9 MTCH2 MTG1 MTHFD2 MTX2 NDUFA10 NDUFA9 NDUFS3 NIPSNAP1 NIPSNAP2 OCIAD1 PDHB PEX11B PHB1 PHB2 POLDIP2 PRDX6 PYCR1 RDH14 RPL10A SDHB SFXN1 SFXN3 SLC25A10 SLC25A22 SLC25A3 SLC25A4 SLC25A40 SLC25A5 SLC25A6 SPR STOML2 SUCLG1 TFB1M TFB2M TOMM40 TRMT10C TSFM VDAC1 VDAC2
Column: NIHMS493446-supplement-2.xlsx-Composite-Unnamed_4
Caption: analysis of selected bands showing higher intensities with Gamitrinib treatment identified 96 mitochondrial proteins (**Supplementary Data 1**)

Paper: PMC3732457
